Paper: PMC11263679 (part 1 of 3)
Gene lists read by software from the paper's tables and supplementary files (Rummagene). Names were converted to human gene symbols, whatever the organism studied; row order is not kept.

Column: 41598_2024_66946_MOESM1_ESM.pdf-4-Gene
Genes (45): TGFBR3, TARP, GZMM, PBK, SAMD3, CD2, CD3D, PTPRCAP, ADGRG1, CTSW, MAP4K1, EOMES, LAG3, CLIC3, TOX, ETS1, KLHL3, LRRN3, PYHIN1, GNLY, GZMK, RPS23, CD27, CD160, IFNG, ZNF683, MCOLN2, PCLAF, RPL14, CLIP3, CD247, CD3G, KDM5D, PDCD1, SH2D1A, EVL, KLRD1, GZMH, CD8A, CHST12, PRKCH, LIME1, PVRIG, SKAP1, RASGRP1

Column: 41598_2024_66946_MOESM1_ESM.pdf-5-FGFBP2
Genes (46): LDHB, ITK, NCALD, GPR68, SPDL1, ELAPOR2, CCND2, BUB1, TC2N, TOP2A, CD96, TIMD4, OCIAD2, PPP3CC, CD6, SIRPG, ADA, FANCI, STK39, ACKR3, GZMA, LIMA1, TMEM14A, IL32, ENOSF1, ZNF827, SPOCK2, PRF1, PLEKHF1, OSBPL10, SLAMF6, NELL2, MS4A1, CEP78, S1PR5, USP18, IL2RB, CXCR3, TYMS, CD3E, LAX1, NOC3L, HRK, CCDC102A, ZNF831, CCL4L1

Column: 41598_2024_66946_MOESM1_ESM.pdf-6-TRIB2
Genes (45): CD5, TMEM204, CLEC2D, RPL23, GFI1, GPR18, LY9, RPS28, PCED1B, RRAS2, DTX3, ASPM, NCAPG, EEIG1, GPR183, CRYZ, ITPR3, CCDC34, IFNLR1, CCL5, MEX3C, CD7, ITM2A, CBLB, SLC25A23, PRKCQ, FCMR, RNASEH2B, CRIP1, PARP15, CDC45, ZNF573, ITGB7, SP4, PRSS23, FCRL3, RPS4Y2, NMUR1, BIN1, DENND2D, NMT2, MSC, ADGRG5, KIFC1, CDT1

Column: 41598_2024_66946_MOESM1_ESM.pdf-7-FAM83D
Genes (49): NKG7, CTLA4, MXD4, STMN3, HNRNPH1, MRPL40, HMMR, KLF12, TNFRSF13B, PTPN4, ICOS, GZMB, SLAMF1, PTGDR, FASLG, ESYT1, CD8B, PACSIN1, SLC39A10, ZNF256, LRATD2, S1PR1, WDR54, MCM2, GMNN, CDKN1C, MDC1, STAT4, RFTN1, PMS1, UAP1, SNRNP70, CCNB2, GLOD4, TSEN54, MCM4, KLRC1, NOP58, PCNT, CELSR3, JAKMIP2, MRPL1, TMEM237, QPRT, STIL, KIFAP3, RFC4, MCM6, MCM10

Column: 41598_2024_66946_MOESM1_ESM.pdf-8-G3BP1
Genes (47): GPATCH4, PLEKHA1, RPL10A, CLYBL, SLC27A2, AGMAT, DLGAP5, CCNF, BIVM, SIT1, TTK, ARMC5, BRIX1, SMC6, ATP6V0E2, MLLT11, RRM1, DTL, UPF3A, PPP1R16B, PEBP1, RPN2, PLCG1, MRPL48, PARM1, CDCA5, TIPIN, TARBP1, LYAR, CACNA2D3, PFAS, ECHDC2, TECR, DCLRE1A, EPHA4, CDCA4, ID3, ZFP82, CHI3L2, KIF11, KIF20B, HSPE1, FAM167A, ATIC, CLDND2, CDKN3, TOGARAM1

Column: 41598_2024_66946_MOESM1_ESM.pdf-9-SCML4
Genes (48): MAK16, TOGARAM2, SLC16A10, DNAJC9, CHAC2, NCAPG2, LRFN3, CFAP97, CD248, PDXP, RFX7, STAMBPL1, RPL5, SLC38A1, INPP4B, CARD11, AURKA, GINS2, MYO18B, CD70, AKR1B1, CYFIP2, XPO4, ALYREF, WEE1, CDC7, PARP1, PASK, CD19, MBNL2, SLFN13, IRF4, TSEN15, KIF4A, KIF22, BCAR3, TNFRSF25, RBBP7, AURKB, CTPS1, HDDC2, LPIN1, UPK3BL1, IBTK, CEP290, ZNF529, TBC1D4, GRAMD2B

Column: 41598_2024_66946_MOESM1_ESM.pdf-10-DNMT1
Genes (48): RAB40B, MEF2D, FBXO31, MEI1, PHGDH, TBC1D19, CD79B, NDUFB9, ABCE1, CCNA2, SNRPF, URGCP, CENPA, DENND5B, ELOVL6, RPUSD2, POLE2, SIDT1, MYBL1, MIF, TUBB, SAE1, RNFT2, NLRC3, RANBP1, NDC80, HSD17B8, CXCR6, ARL4C, ZFP42, PLAAT2, BUD23, DYNC2I2, NUSAP1, LPXN, CHAF1B, POGLUT3, P2RY11, GIMAP1, SMARCAD1, NUDCD2, EBP, SPIB, PAICS, EZR, BYSL, ENPP5, SEL1L3

Column: 41598_2024_66946_MOESM1_ESM.pdf-11-MPI
Genes (44): UFSP2, SLC25A42, CPOX, MINPP1, DBP, ARPC5L, NSMF, PRC1, FABP5, CCDC14, MRPL38, SLC4A7, AGK, SPTAN1, TSLIG3A, CDCA7, YES1, DLAT, SLC41A1, ABHD14A, CYP2J2, SPRY2, FYN, MND1, NOP56, COL4A4, RAD51AP1, NUCKS1, CD52, TMEM156, NAE1, NEK1, SHISAL2A, DYRK2, SETBP1, PCID2, FAM162A, ZZZ3, LCK, LANCL1, POLR2J2, RRN3, SNX25, ITGB3BP

Column: 41598_2024_66946_MOESM1_ESM.pdf-12-MNAT1
Genes (45): LONRF3, NOLC1, ZNF181, ZNF121, TMEM181, CCNJL, ABHD15, LAMA5, GPAM, NAA16, MBOAT2, GLUL, CCDC107, SPNS3, GTSF1L, SF3A3, SLC49A4, CHCHD6, CEP70, TIPE2, INTS2, ZBED2, MRPS6, CENPE, BOLA3, CENPK, KIAA0513, MTX3, RAB33A, MIB2, ARHGEF3, ITGA5, P2RY10, NUP54, FOSL2, ZNHIT6, IKZF3, MIX23, CDCA2, GAB2, TBC1D14, C1GALT1C1, SLC25A4, H3C10, ZFY

Column: 41598_2024_66946_MOESM1_ESM.pdf-13-ZNF213
Genes (48): CD55, OSGIN2, ARHGAP27, KLHL21, FKBP15, RGS18, NUAK2, TBXAS1, DTX3L, RCVRN, CSAD, ATP6V0D1, MAP1LC3B2, HIP1, IFIH1, NFE2L2, P2RY12, CMIP, MTMR3, NLRP12, PIK3AP1, ERI1, NUP214, FKBP5, ERO1A, CXCL16, MT1HL1, AVIL, CCDC17, IL10RB, HINT3, ARHGEF10L, SRPK1, CD33, RAB43, ADAP2, FAM20A, MARCKS, SRGN, WWC3, HERC3, CLEC2B, GLRX5, MX2, PGAP6, THOC5, HEMK1, FIG4

Column: 41598_2024_66946_MOESM1_ESM.pdf-14-ALDH2
Genes (47): SLC15A3, RHOG, IFNGR2, ARAP3, CHST15, NLRP3, TSPO, KIAA0040, NTN3, STAT2, RIPK2, MICB, DNAJC25-GNG10, KLHL2, ACTA2, ADCY4, IRF2, LOXL3, NLRP6, KLF4, PSG3, TMEM154, AKIRIN2, IMPA2, TICAM2, CD300C, ZFAND3, ANPEP, CNIH4, FADS1, CD40, THBS1, FFAR3, PREX1, MYO1F, LILRA2, TUFT1, TMEM165, ZNFX1, TNFRSF10C, ZNF350, MICU1, TRIM5, PAPSS2, ABLIM3, HAL, SLC12A9

Column: 41598_2024_66946_MOESM1_ESM.pdf-15-PHF21A
Genes (48): MOB1A, H2AC6, SPOCD1, RBMS1, CHMP2A, GPR27, YBX3, C3AR1, FYB1, TMCC3, UBR2, SLC15A4, TSPAN9, SLITRK4, LTA4H, VASP, GPER1, SOS2, OGFR, ESAM, CEP162, KATNIP, TESK2, TMLHE, S100A11, ACRBP, VSIG4, ACER3, KIAA0232, GNAI3, H4C4, MUTYH, NFKB2, FAM89A, STARD10, CALCOCO2, ATF5, ARAP1, ASAP2, CETP, CFLAR, AOAH, DTNBP1, ZC3H12A, CHMP5, FLOT2, GYPC, CTTN

Column: 41598_2024_66946_MOESM1_ESM.pdf-16-LGALS3BP
Genes (47): PYCARD, ITPK1, CD58, IFNGR1, RHBDF2, SLK, CHSY1, PPP4R1, CRK, TMEM127, IFIT5, PTPRE, CIMAP1B, PFKFB2, ABHD2, ZYX, ACSBG1, SKAP2, TOM1, WSB1, NBN, GNS, PDK3, ALOX5AP, PARP10, ELMO2, ZBTB16, APOL2, RAB11FIP1, CMTM5, C5, CD14, HECW2, MTF1, TMEM120A, CYB5R4, IFITM2, SERPINB1, LONRF1, RGL2, CPVL, MT2A, TRIM27, TCIRG1, GSDMD, GBGT1, OPLAH

Column: 41598_2024_66946_MOESM1_ESM.pdf-17-LRRC6
Genes (48): F13A1, ENTPD1, SRBD1, VMP1, ACSL4, CMTM6, USP10, HLA-C, SLC16A5, CSRNP1, GLIPR2, MTX1, RAB32, SP100, B9D2, SYTL4, SLC46A2, GRAMD1A, SMAP2, ATP6V1B2, H2AC21, CKAP4, NACC2, DENND1A, KCNE3, PPP1R15A, RBCK1, CTRL, GLRX, SLC19A1, EVA1B, GNG8, IRAK2, MS4A6A, PRUNE2, SLC25A44, INSL3, MVP, PLAGL1, GHRL, H2BC12, LTB4R, ZFP36, APH1B, FHL1, PACSIN2, NFKBIA, CTSL

Column: 41598_2024_66946_MOESM1_ESM.pdf-18-IL8
Genes (46): UBTD1, RSPH3, CLEC7A, LPGAT1, SLC25A37, BAZ2B, RILPL2, SECTM1, TMEM164, RIT1, SLC68A1, IRAG1, GBA1, DHRS13, WDFY1, HTATIP2, EMILIN2, RHOT1, SH3GLB1, SELP, RAB3D, NFE2, RELB, MR1, GAA, IGF2R, ATG16L2, TMC4, LILRB3, NAIP, MLKL, DDIT3, MXD3, PPP1R3B, GPR42, JMJD1C, CCRL2, IL4R, GUCY1A1, CADM4, ST8SIA4, NSUN7, IFI35, CYTH4, CEACAM4, CASP4

Column: 41598_2024_66946_MOESM1_ESM.pdf-19-PAK1
Genes (46): VWF, STAT3, MOV10, ADAM8, TMEM144, ECHDC3, LITAF, FAM8A1, ASAP2, CYBB, SAMHD1, ZNF230, PIK3CB, SLC43A2, PDLIM7, HSD3B7, SULT1B1, GRINA, SLC2A3, LPAR2, CPEB4, NUMB, ETV6, SLC9A8, ZBP1, ITPRIPL2, SELPLG, SAMD14, EPHB1, NETO2, PLEKHO2, SLCO3A1, SIGLEC9, STAT1, LYRM1, CLEC1A, RNF130, RENBP, NDST1, TFPI, CXCL1, GUK1, TCN1, CAVIN2, MAP1A, NDUFAF3

Column: 41598_2024_66946_MOESM1_ESM.pdf-20-SLC45A4
Genes (46): CPQ, TDRD9, ATF6, CTBS, HCK, AIF1, RGL4, PIP4P2, ACTN1, TNFSF14, IFITM1, WDFY3, CYP4F3, NRGN, PROK1, GALM, PGD, CDS2, CAPNS2, HAUS4, PTPRJ, H2AC8, NINJ1, PISD, FHIP2A, TYROBP, TRIM25, LPAR2, CLEC4A, ADGRE1, DENND5A, VAMP3, GYG1, TRANK1, CDC42EP2, CD163, CYTH4, NPC2, RIGI, SDCBP, TLR1, FZD2, AKAP13, NABP1, PLPPR2, PYGL

Column: 41598_2024_66946_MOESM1_ESM.pdf-21-GM2A
Genes (47): DDAH2, MANSC1, SIRPD, TRPM6, GNB4, FBXL13, PSMB9, JAM3, S1PR3, IER3, CKLF, PARP14, PARP9, C1QA, KIFC3, BEND7, TM6SF1, FAR2, SPARC, C5AR1, IL36G, SESTD1, PPBP, DHRS12, MMP25, ITGAX, H2BC5, CTDSPL, PF4V1, TRIB1, CLEC12A, TSEN34, TREML1, NRBF2, CTRC, IL17RA, MPZL1, ARHGAP26, SMCHD1, KLHDC8B, CEBPB, RNASEL, CDA, PFKFB3, ITPRIP, NT5M, AIG1

Column: 41598_2024_66946_MOESM1_ESM.pdf-22-SSFA2
Genes (47): DOK3, KCNMB1, CSTA, LACTB, APOBR, PROS1, NFXL1, REPS2, STN1, TREML4, SLC22A4, DYNLT1, RERE, SHKBP1, B4GALT5, H3C4, TRAFD1, TAPBP, CFH, SAMD4A, CLEC1B, ZNF467, TAP1, BAZ1A, SPI1, UBE2L6, OSCAR, H1-6, CXCL9, ITGA2B, JAK2, LAT2, SELL, SUSD6, GLDN, LYN, RNF144B, TAP2, MPL, HLX, SNX20, RRAGD, UBXN2B, IRF7, RAB3IL1, SAT1, KCNE1

Column: 41598_2024_66946_MOESM1_ESM.pdf-23-AMICA1
Genes (46): ECE1, PFKFB4, SVIL, FRMD3, CTSS, CASP1, CMTM2, IL6R, FES, TUT7, PPP1R3D, ITGAM, GCA, FLOT1, MNDA, XPO6, IL15, FBXL5, GLT1D1, SH3BGRL2, EIF4E3, NFIL3, EPB41L3, SEMA4A, ASPHD2, TRIM21, NCF2, CMBL, RP2, SQOR, CATSPER1, BRI3, CTSA, IFI30, SNX10, LATS2, IFNAR1, KDM6B, PELI1, AGO4, HRH2, TSC22D3, PRRG4, PELI2, RAB31, FAS

Column: 41598_2024_66946_MOESM1_ESM.pdf-24-ECGF1
Genes (46): CPD, SLC2A14, DGAT2, ERLIN1, HK3, NADK, TSHZ3, IL1R2, DENND3, SAMD9L, CALHM6, REM2, DRAM1, CD300LF, AIM2, SHTN1, VNN1, TYMP, IRAK3, NUDT16, CDK5RAP2, EVI2A, NTNG2, IGFLR1, TNFRSF1A, TBC1D8, MSL1, SV2A, TMT1B, TRIM22, ASGR2, GPR141, TECPR2, IGF2BP3, PTAFR, BMX, RNF19B, FNDC3B, PHTF1, SIGLEC5, PILRA, KIF1B, HPSE, ACSL1, RNF13, ST3GAL6

Column: 41598_2024_66946_MOESM1_ESM.pdf-25-PANX2
Genes (47): GCH1, PSG9, SORL1, ETS2, TLE3, MSRB2, H2BC21, SIRPB1, CYP1B1, CLEC4E, SIRPA, APOL1, LTBR, H2AC20, IRF1, TMEM88, ZNF200, ST6GALNAC2, ARL11, FRAT2, SLC16A3, PLXDC2, PLAUR, CRISPLD2, MAP3K20, DMXL2, MEFV, GADD45G, CEBPD, AGTRAP, SOCS3, TNFRSF10B, BST1, LRRC25, ABCA1, DDX60L, GADD45B, BCL3, SLC22A15, GNAQ, TREML2, RNF149, MEGF9, PLXNC1, ERV3-1, TMEM121B, BRSK1

Column: 41598_2024_66946_MOESM1_ESM.pdf-26-FCAR
Genes (48): MSRB1, P2RY14, MCTP2, CLEC4D, TNFSF10, SCO2, RALB, TNFAIP6, CD300A, BASP1, VNN2, MYL9, POLB, TCN2, FCER1G, GBP2, MAPK14, H2AC19, TLR6, MBOAT7, LMNB1, TIMP2, MMRN1, ZDHHC18, SLC6A6, NCF4, SLAMF8, SLC31A2, CLEC5A, ETV7, PLSCR1, TREM1, GPR160, FGL2, C1RL, GBP4, H4C8, SLC26A8, H2AC18, EPSTI1, GNG10, CCR1, NCF1, TMEM119, TLR5, FLVCR2, SERPINA1, MAML3

Column: 41598_2024_66946_MOESM1_ESM.pdf-27-DOCK5
Genes (45): NIBAN1, FCGR3B, VAMP5, RTP4, PGS1, ADCY3, TIFA, GPR84, ST3GAL4, JUNB, LRRK2, CXCL10, IL13RA1, DSC2, FRAT1, LILRA5, CEACAM3, FBXO6, MXD1, TIMM10, RAB24, LIN7A, DUSP1, SBNO2, MYBPC3, TNFAIP2, ADGRE2, RSAD2, ALDH1A1, FOS, RBM47, ROPN1L, DUSP3, SLC6A12, NLRC4, PTGS2, TLR4, RAB20, CR1, BCL6, IL1RAP, STEAP4, EGLN1, FOLR3, IFITM3

Column: 41598_2024_66946_MOESM1_ESM.pdf-28-PROK2
Genes (50): STX11, ASPRV1, SORT1, RNF24, BEST1, F2RL1, IGSF6, IDO1, IL27, DYSF, STK3, PDCD1LG2, ZNF438, APOL6, C2, GRAMD1B, IFIT3, TNFSF13B, ZMYND15, FCGR2A, IL1RN, LHFPL2, ANXA3, TLR2, RFX2, TPST1, IL18RAP, TMEM140, ALPL, FPR1, WARS1, TGFA, OSM, CSF3R, NOD2, SERPING1, LRG1, HSPA6, CXCR2, STX3, LAP3, LY96, ZDHHC19, DHRS9, IFIT2, ALPK1, SOCS1, CSF2RB, TLR8, AQP9

Column: 41598_2024_66946_MOESM1_ESM.pdf-29-C4BPA
Genes (35): SMARCD3, ADGRG3, CACNA1E, FFAR2, GBP6, P2RY13, HCAR2, KCNJ2, GBP1, CEACAM1, FCGR1A, CXCR1, C1QC, ADM, GBP5, IL18R1, ANKRD22, SIPA1L2, CASP5, KREMEN1, NAMPT, LIMK2, IDO1, GK, FPR2, KCNJ15, IL1B, HCAR3, PSTPIP2, BATF2, MYOF, SOD2, C1QB, LPCAT2, CD274

Column: 41598_2024_66946_MOESM1_ESM.pdf-30-Gene
Genes (43): CDKN1C, TNFRSF17, IFI27, PNOC, LIMS2, TOP2A, NCAPG, BUB1, VPREB3, MCM2, FCRLA, CDC20, CDT1, OSBPL10, AURKA, ITM2C, TYMS, MCM4, CHEK1, JCHAIN, TXNDC5, EIF2B5, KIFC1, CD79A, CCNB2, PDCD2L, CHI3L2, CD19, SCGB3A1, GPRC5D, ZBED2, HRK, TNFRSF13B, PCLAF, CENPA, GLDC, CRIP2, IFNLR1, AURKB, CDC45, CXCR3, ZNF573, CD52

Column: 41598_2024_66946_MOESM1_ESM.pdf-31-CDCA5
Genes (44): SDF2L1, CDCA2, RRM2, CKAP2L, HASPIN, CDKN3, EZR, CACNA2D3, HJURP, DLGAP5, FAM3C, CCNA2, DENND5B, ID3, GPR18, MELK, ABCB9, ANKRD55, NOP16, PHGDH, CEP55, CDKAL1, TIMD4, RFC3, ALDH18A1, PARK7, AGMAT, UFSP2, GINS2, EVL, BCAR3, EBF1, CCR9, PRC1, TNFRSF13C, MCM7, GPR183, STRBP, POU2AF1, TRIP13, QPRT, PBK, STOML2, TK1

Column: 41598_2024_66946_MOESM1_ESM.pdf-32-ICOS
Genes (44): USP18, RFC4, CHST12, HES4, SPDL1, DNAAF10, E2F5, THOC3, NLRP2, FCMR, VPREB1, HIBCH, NT5DC2, CD38, GZMK, LRRN3, ADA, EBI3, LAG3, NTHL1, CDC25C, MAP4K1, CD27, CDCA3, KIF4A, PAICS, ASPM, CKS1B, CCDC134, PACSIN1, CCNF, ZNF593, SLC25A4, HERC2, TMEM14A, SLC16A10, CLDND1, SIRPG, CRIP1, TPX2, ZNF260, BHLHE41, HDAC1, SACK1D

Column: 41598_2024_66946_MOESM1_ESM.pdf-33-CENPM
Genes (46): KIF20B, IMPDH2, PMM1, PRKAR1B, CHAF1B, TIMELESS, CHCHD6, ADAM23, PTDSS1, MRPL12, SPIB, TUBB, MYOM2, CTPS1, PPP3CC, CTLA4, KIF20A, HMMR, PTTG1, BCAS4, CDCA4, DNAJC9, WDR54, CD72, PDCD1, MCM10, MRPS26, MEI1, NUBP2, STAP1, POLA1, BIRC5, PARM1, GALR2, HESX1, TUBB3, GNG3, SLAMF1, REXO4, APOBEC3B, TEX10, SCG5, MSC, CD320, SEL1L3, PDK4

Column: 41598_2024_66946_MOESM1_ESM.pdf-34-SIGIRR
Genes (48): AHI1, ZNF296, TACO1, GTSF1L, TULP4, BOLA3, SNRPF, STIMATE, PLAAT2, MANF, MOB3B, TMEM237, MCM6, RAD51C, CD79B, SLC38A1, TCL1A, GRWD1, EZH2, APOD, COX11, PWP1, CCNE1, CELSR3, PPAN, POLR2D, HNRNPH1, TECR, RNFT2, UCK2, LSM2, PARP1, OLIG1, ELP4, COBLL1, RAN, LAS1L, ALG8, B9D1, MRPL2, ZFP82, STK39, LIMA1, BYSL, NCBP2, STT3B, MTSS1, NDUFAF1

Column: 41598_2024_66946_MOESM1_ESM.pdf-35-TMEM156
Genes (47): RIOK2, NDUFS3, BLK, PLK4, SIRT4, CPNE5, NUSAP1, ATXN7L1, LMNB2, AXIN2, GINS3, CDCA7L, STT3A, PSMB5, SRPRB, PVRIG, CLDND2, CKB, UCKL1, PASK, ZNF263, CLEC4F, TRIM47, SFTPD, PYHIN1, EBP, PRMT7, MMACHC, LIME1, TRIB2, ATAD2, ZNF823, ZNF215, POLR2I, SAMM50, GOT1, THOC6, COX5A, GNB1L, NPM3, FLNB, MRPS9, PPIL1, ZNF121, CUTA, KRR1, ZMYND19

Column: 41598_2024_66946_MOESM1_ESM.pdf-36-C7ORF54
Genes (44): CHAD, DPAGT1, SNRNP40, NUP37, WFS1, RAPGEF5, FUBP1, RAB30, SCML4, FAM167A, GPR55, RRM1, PPA1, EZR, SOWAHC, RFTN1, GNLY, KIFAP3, BPNT1, EXOSC7, ATRIP, CLIP3, PTPRK, UBE2T, GINS4, FCRL3, DYNC2I2, HNRNPA1, CSE1L, GPX7, GPT2, DNAJB11, RPLP0, BCL2L12, RAB33A, IPO7, ELAPOR2, HPGD, EIF2A, HDDC2, CDCA8, FAHD2B, DONSON, TUBG1

Column: 41598_2024_66946_MOESM1_ESM.pdf-37-SELS
Genes (49): EWSR1, TBC1D7, BOD1, FARS2, ZBTB32, H4C3, SHISAL2A, CEP78, LEF1, GTPBP4, MCEE, UHRF1, MIB2, POLR1C, KRTCAP2, RUVBL1, MED8, HLA-DOB, SHMT2, EEF1AKMT1, SERP2, CCR6, TIMM44, NIT2, BTLA, FKBP11, ZFP90, BIK, MPV17, MRPL58, MRM3, GLCCI1, LAX1, ETFB, LSM4, NXT1, CD8A, RBM4B, KBTBD8, NHP2, PDXP, PPIH, PAFAH1B3, UBA5, GLO1, SEH1L, SLAMF6, ATIC, EPHA4

Column: 41598_2024_66946_MOESM1_ESM.pdf-38-KIAA0391
Genes (48): TMEM168, NDUFA12, PSMD10, RRP15, CENPP, MYH10, ZW10, CDK2AP2, MCPH1, DCTPP1, HSP90B1, SIVA1, NSA2, POLE2, SPRED1, FMO4, ILF2, SLC25A29, PDE7B, KIF11, BCS1L, HERC6, EEIG1, UCHL5, OIP5, TLE5, HIRIP3, BZW2, SAAL1, ATPAF2, TMED3, MCOLN2, MTA3, POC1A, MRPL52, NOP58, MYL6B, SLC35F2, PEBP1, PDCD5, IDH3A, MOXD1, MAGED1, TTC27, CHAF1A, FIBP, PGAM5, SEC22A

Column: 41598_2024_66946_MOESM1_ESM.pdf-39-ZBTB46
Genes (47): MCRIP1, NCR3, IMP4, CKAP5, KIF3C, C1QBP, KLHL3, SCAMP5, GATM, NSMCE2, GSPT2, NCAPG2, NOLC1, CSTB, POLR2F, KIF2C, SUV39H1, VRK1, COX10, TEX264, SAMD3, API5, CD83, DIS3L, ARPC5L, DDX10, ZDHHC16, FEN1, CCDC34, STAMBPL1, SLC25A15, THEM4, DDX50, OSBPL9, MRPS24, SAE1, ILDR1, NDC1, CENPE, ENDOG, LAGE3, NDUFB7, CCNQ, NDUFS8, RPUSD2, WDR70, TYSND1

Column: 41598_2024_66946_MOESM1_ESM.pdf-40-DNAJC19
Genes (44): MRPL38, RPA3, TMEM160, LYAR, DGUOK, LARS2, SLC15A2, TRAM2, DPPA4, CDCA7, TUBB2B, TOMM22, POLR1F, RBM14, CD3D, DNAJC3, SIVA1, LY6G6F, SNRNP40, KMO, ASAP2, DDX47, PDIA5, DENND2D, CFB, ABLIM1, SDAD1, PPP1R14A, PRMT1, AEBP1, BCCIP, RELB, MIPEP, AHCY, BUD23, DCPS, CPSF6, FOXRED1, ATF4, WEE1, PDK1, CPA5, RNASEH2A, GEMIN8

Column: 41598_2024_66946_MOESM1_ESM.pdf-41-TAF4B
Genes (48): ARAP2, CTR9, WNK1, LCP2, SQOR, GABARAP, EXOC8, RILP, MBD4, DDX17, TUBB1, NFIA, PLIN5, LYZ, CD36, MBOAT2, GADD45B, GDPD5, SMNDC1, PNPLA8, PPP1R15B, LUC7L3, RHBDL2, SPTA1, FGFR1OP2, SLC6A6, ITGAM, CD300A, PRDM8, ROCK1, ZNF600, PTPRC, IL36G, PLAUR, CPVL, GATA1, NAMPT, TBC1D10B, RAP1B, WDR26, SUCNR1, RHCE, ATP11B, PABPC1, OLR1, ZC3H11A, CR1, TMEM154

Column: 41598_2024_66946_MOESM1_ESM.pdf-42-ZBTB2
Genes (48): JAK2, OAS3, FPR1, TMEM106A, UBA6, RPS15A, DENND6B, RRM2B, EVI2A, HS2ST1, FHDC1, SLC38A5, SV2A, CALCOCO2, RTN3, PMAIP1, SERINC3, NDUFAF7, SRRD, MAGT1, NADK, KLF5, PPM1B, OR2W3, MYL4, RNPC3, DMXL2, DNAJC25-GNG10, SNAP23, PANX2, SPIN1, TRAFD1, GRN, HMGB1, STX11, PARP9, CSNK1A1, ARAP1, DMXL1, VSIG4, TTC32, GAA, HAUS2, HLA-C, LPCAT2, ASAP2, ATF1, TMEM176A

Column: 41598_2024_66946_MOESM1_ESM.pdf-43-UHMK1
Genes (48): DDX60L, TRIM10, TGM2, CARS2, UBE2B, HSPA6, OSBPL11, TRIM38, GNB4, MAP1S, UBE2O, DYNC1LI1, SUMO4, OR52K2, FNDC3A, PTGR2, SLC26A8, MAP3K20, CCNDBP1, SCO2, UBE4A, FBXO7, MAOA, IL17RA, CHD1, POLB, MMRN1, ISCA1, SREK1, CCNT2, CTSO, GCLC, GBP2, ANKRD33, CARS1, RBAK, POC1B, RANGRF, SHKBP1, HLA-DRB3, TLR4, TRIML2, CPD, AQP12A, GP9, CMTM5, ESAM, SP3

Column: 41598_2024_66946_MOESM1_ESM.pdf-44-RFWD2
Genes (47): ESPN, H2AC7, RPL7, HSD17B11, NR1D1, GABARAPL2, PTAFR, AFTPH, USP8, BEND7, ERI1, IL4R, COL10A1, HSPB1, TRIM56, ITPRIP, ATOSB, SEC14L1, ASCC2, TYMP, CXCL5, RIOK3, SF3B1, DDX6, PXN, DUSP1, SEC24A, SPARC, ATF5, DICER1, MAP1LC3B2, GYPC, HSPA4, RAX2, DHRS12, PTPN2, ADCY3, TFE3, ARHGAP18, GPX8, TRIP12, CXCL8, CSF3R, CARD16, RNF13, SPATA2L, PPP2R5B

Column: 41598_2024_66946_MOESM1_ESM.pdf-45-JAM3
Genes (47): SORL1, ALDH5A1, FCGR2A, LYPLA1, SLC5A8, NUBPL, DPM2, SLPI, NDUFAF3, VMP1, UBA3, BPI, AZU1, KBTBD7, ERGIC1, RBM7, BAGE3, YPEL3, GCA, TNFAIP6, DCTN4, RAX2, TGFA, FKBP8, CBX3, PPP1R12A, FZD2, PDP1, TIPRL, TREM1, PKN2, FTH1, TOPORS, MCTP1, REM2, ICA1L, MICAL2, OR51S1, SLC1A5, BLZF1, EVI5, GUK1, CRISPLD2, RNF10, MTMR6, CAT, RNF130

Column: 41598_2024_66946_MOESM1_ESM.pdf-46-GNA13
Genes (45): RAB6B, ZNF860, EIF2AK4, MPO, MED21, TMEM121B, DGAT2, SLC25A39, FLVCR2, MOB1A, CA2, MEGF9, RNF19A, RAB6A, KLHDC8B, SLC22A4, GPRIN3, RGMA, BEST1, KDM3A, PNPLA2, RBM47, EIF1AD, CREBBP, GTF2H2, HNRNPC, ECHDC1, ZDHHC18, UBXN6, GTF2H1, YBX3, NMI, ADM, SLC71A1, CPA3, LTBR, HNRNPLL, RPS28, MFSD11, HLX, GLRX5, GIMAP1, ADGRG3, MEFV, ABRAXAS1

Column: 41598_2024_66946_MOESM1_ESM.pdf-47-STEAP4
Genes (49): SAMD14, SESTD1, CCDC125, DCAF11, NBEAL2, TAOK1, CYB561, IDI1, SLC40A1, LRG1, NAP1L1, CAPZA1, FCHO2, CFP, DSC2, FLI1, SLK, RTN4, LSM6, PLA2G4A, GHRL, TMEM86B, PRRG4, CREG1, ZRANB1, FURIN, MS4A3, IGSF6, CNIH4, USP25, ARHGAP25, ODAD4, IRF2, SEC24D, WNK1, BMP8B, HOXC10, DYSF, IGFBP1, ZNF223, SOCS3, PHLDB1, LCN2, LMO2, CTBS, APOL6, MIGA1, MBNL2, PRKAR1A

Column: 41598_2024_66946_MOESM1_ESM.pdf-48-PHF20L1
Genes (46): DNTTIP2, CPEB4, SAMSN1, MYBL1, DPYD, RTF1, NPTN, IL1B, RNASEH2B, SBNO2, VCAN, ECE1, SACM1L, GADD45G, IL13RA1, NXT2, ASPRV1, HACD4, WARS1, BCL2L1, PLXNC1, FCGR3A, CPPED1, MPP1, ETV7, RNF149, SMARCD3, CDC34, H3C4, USP49, SFMBT2, CXCR1, PLXDC2, RPS4Y2, ZNF641, CXCL10, RAB24, MTF2, TMEM119, H1-2, RAB20, NRGN, IL18R1, FRMD3, ALPK1, ITGAX

Column: 41598_2024_66946_MOESM1_ESM.pdf-49-ARID4B
Genes (49): CLTC, LACTB, ELANE, FFAR2, GNG11, FGL2, APOL1, FPR2, LY96, NLK, SACK1F, CAVIN2, SLC6A12, PLAGL1, KEL, B3GNT5, GBP4, RAB11FIP1, MBOAT7, VCF1, RSAD2, SIPA1L2, ZBTB44, IFIT3, PAK2, LAP3, GPR146, PBX1, TSC22D1, CTDSPL, HAGH, VAMP5, TFPI, ANKRD9, SPATA13, ZBTB11, NAA50, CAMP, SAP30, TCN1, TPST1, PINK1, PIP4K2A, RPL9, SLC25A37, OSM, CCR1, LTF, OSBPL8

Column: 41598_2024_66946_MOESM1_ESM.pdf-50-GP6
Genes (47): FAM117A, SERPING1, POTEE, HBQ1, EAF1, DEFA1, C2, CLEC7A, SLC2A14, GRINA, STRADB, AIM2, CD226, DHRS9, PHOSPHO1, IL1RAP, SBDS, KCTD12, CSF2RB, FAS, TLCD4, DUSP3, YPEL4, SSTR2, F13A1, GRAMD1B, MCTS1, TUT7, CIRSR, TREML1, TUBA4A, NOL10, VTI1B, KAT2B, USP6, CMBL, SMOX, BMP2K, PF4V1, NFIX, TANK, ELOVL5, UBE2H, HDC, LIMK2, SOD2, SLC14A1

Column: 41598_2024_66946_MOESM1_ESM.pdf-51-SIGLEC14
Genes (44): ANXA4, KLF1, KIFC3, LRRK2, TNFAIP2, GSTA5, SNCA, KRT1, NCF2, RAD21, SLC6A8, MXI1, FCGR3B, RHD, H2AC21, TLR2, SH3BGRL2, NCOA1, PRDM1, ITGB3, HCAR3, IDO1, NOD2, MYOF, TIMM10, FAM8A1, VWCE, HPSE, RHAG, DEFA4, FBXO38, DCAF12, DAPP1, ACTR3, RRAGD, CACNA1E, SORT1, CD46, SPOPL, ADIPOR1, EMB, HSPA1A, PDCD1LG2, KLHL2

Column: 41598_2024_66946_MOESM1_ESM.pdf-52-TXNL1
Genes (48): IL27, TUBB2A, KCNJ2, GIMAP2, CEACAM6, TSPAN5, DEFA3, PPP2CB, IFIT1B, S100A12, SLAMF8, PTGES3, VPS26A, RAB3IL1, ITPRIPL2, RBM38, RNF182, SPICE1, FYB1, NIBAN1, CTCFL, FECH, MICAL2, ANP32A, TMEM158, C1QB, PROS1, PPIB, TDP2, SPRYD3, TMT1A, XK, BOD1L1, MYL9, GPR65, HDAC4, IDO1, ADI1, WSB1, SRSF11, C1QC, BIN2, BAGE5, PPBP, SELP, GNG10, HIF1A, MYADM

Column: 41598_2024_66946_MOESM1_ESM.pdf-53-HIST1H2BC
Genes (48): TNS1, GK, PDZK1IP1, SNX10, CEACAM8, WSB2, DMTN, HECA, TMOD1, GBP1, WASHC4, ZFP36L1, SOCS1, ILK, ITGA2B, P2RY13, ALDH1A1, CLK1, RNF213, AQP10, AHSP, DEFA1B, ERGIC2, ACSL1, SIAH2, TMCC2, SELPLG, GMPR, PSG9, CYP4F3, RPL23, GYPB, FCGR2C, CEACAM1, TRIM58, PLEK2, IGF2BP2, KCNJ15, SPAST, CYRIB, TPRA1, BNIP3L, CAST, PSTPIP2, ANXA3, PTGS2, CHPT1, SESN3

Column: 41598_2024_66946_MOESM1_ESM.pdf-54-CASP5
Genes (34): DPYSL5, HCAR2, SELENBP1, HBE1, APOBEC3A, C1GALT1, GBP3, LGALS3, KREMEN1, PIK3AP1, BATF2, OSBP2, HBD, LHFPL2, PTMA, CD274, SLC4A1, TLR1, MBNL3, ANKRD22, CD164, CA1, ALAS2, RAP1GAP, CALHM6, HLA-G, GBP5, BLVRB, GBP6, EPB42, FCGR1A, P2RY14, RAB33B, F2RL1

Column: 41598_2024_66946_MOESM1_ESM.pdf-55-Gene
Genes (38): MEX3C, CLK1, TXNL1, ADI1, PTMA, KBTBD7, EIF3A, SPAST, SRSF11, TSLIG3A, HSPA1A, SPIB, HACD4, RPN2, RPS28, CACNA2D3, ZFP36L1, TOGARAM1, FCRL3, HECA, TMT1A, HRK, PPIB, HNRNPC, MBNL2, RASGRP1, SACM1L, OLIG1, ACTR3, LRRN3, PTGES3, NIBAN3, ZNF281, HSPH1, CPOX, CTCFL, OSBPL10, RPL14

Column: 41598_2024_66946_MOESM1_ESM.pdf-56-SLC39A10
Genes (49): SELP, PARP14, HSPA4, TSPY3, IL15, TMEM106A, GIMAP1, NECAB1, PSME2, FCHO2, FAM167A, LY6G6F, GRAMD1B, CCDC125, DHRS9, CREG1, ECHDC3, CD151, SLC25A39, SREK1, SOCS1, IGSF6, MAX, SPIN4, PMS1, TNFAIP2, GM2A, GYPC, PLAUR, SBDS, SPARC, NT5E, CD24, S1PR1, G3BP1, TMSB15A, ASAP2, BEX3, NUBPL, IL12RB1, TGM2, VSIG4, BUB3, ARHGEF10L, VPS26A, JAM3, SSTR2, FLI1, GALM

Column: 41598_2024_66946_MOESM1_ESM.pdf-57-CXCL9
Genes (44): SCO2, STAT1, LHFPL2, PF4V1, OASL, ITGB5, NT5M, IFITM3, F2RL1, SAMD14, H4C8, GNA12, SPICE1, GP6, FGL2, KLHDC8B, HSD3B7, SORT1, ACRBP, VAMP5, GNG11, EPB41L3, DPM2, ITGB3, ABLIM3, FBXO6, FRMD3, RGS10, ALOX12, GK, CD226, BEND7, SAMD4A, GADD45G, CTSA, APOL1, ETV7, H3C10, CAVIN2, MT1A, FAH, HOXC10, CTDSPL, STN1

Column: 41598_2024_66946_MOESM1_ESM.pdf-58-TYMP
Genes (47): MXI1, APOL6, MMRN1, NRGN, OSBP2, UBE2L6, LAP3, ALDH1A1, GMPR, KEL, CD274, IDO1, GBP2, RAB3IL1, ESAM, CXCL10, IFIT2, PROS1, PPBP, PLEK2, SH3BGRL2, KIFC3, FBXO7, MYOF, NDUFAF3, CMTM5, GBP4, CLDN5, TFPI, GCH1, SERPING1, TIMM10, SLC6A8, SLC6A12, RTP4, ITLN1, KLF1, CASP5, DEFA1, MT2A, CLEC1B, PVALB, H2BC11, TSPAN9, EPSTI1, XK, VWF

Column: 41598_2024_66946_MOESM1_ESM.pdf-59-SMARCD3
Genes (24): GBP6, BATF2, ITGA2B, WARS1, CA1, TMEM158, MYL9, GP9, C1QC, TREML1, CMBL, LGALS3BP, PDCD1LG2, FCGR1A, C2, ANKRD22, C1QA, SOD2, C1QB, GBP5, MYOF, AQP10, IFIT3, GBP1

Column: 41598_2024_66946_MOESM1_ESM.pdf-60-Gene
Genes (47): PLEKHF1, LIME1, QPRT, USP18, LAG3, TGFBR3, FANCI, GZMM, GZMH, EVL, EOMES, CCDC102A, CD3G, PDCD1, LRRN3, NCALD, CTSW, SKAP1, PVRIG, PYHIN1, ZNF683, NMUR1, CDKN1C, MAP4K1, CLIC3, CD160, CD27, GNLY, TARP, ZNF827, CD8A, CD2, CCL2, SAMD3, MCOLN2, GZMK, PTPRCAP, CD3E, FGFBP2, ADGRG1, KLRD1, PRKCH, TOX, MYO18B, CD247, CLIP3, IL32

Column: 41598_2024_66946_MOESM1_ESM.pdf-61-PBK
Genes (50): DENND2D, KLHL3, CD6, ITM2A, CEP78, CXCR3, ZNF573, FASLG, CDT1, PRF1, SH2D1A, CD96, RASGRP1, CHST12, SPDL1, S1PR5, CD5, PPP3CC, ETS1, CBLB, JAKMIP2, IL2RB, TMEM14A, SACK1D, CD3D, HRK, SLAMF6, CCL5, CDC45, NOLC1, ITK, LIMA1, SIRPG, IFNG, BYSL, ENOSF1, G3BP1, TSEN54, IFNLR1, AURKB, CD7, CCL4L1, CCDC34, ADA, ALYREF, BUB1, ZNF831, PRKCQ, DTX3, LAX1

Column: 41598_2024_66946_MOESM1_ESM.pdf-62-KIFC1
Genes (50): ACKR3, PTGDR, TRIB2, WDR54, ITGB7, PRSS23, ADGRG5, CRIP1, GPRIN3, TMEM237, CLEC2D, SPATA20, BIN1, GPR68, TIPIN, RPN2, MIB2, GFI1, LY9, MCM4, MCM2, ARMC5, LRATD2, FCRL3, CCDC107, ELAPOR2, RNASEH2A, STK39, EEIG1, CDCA4, PCED1B, RRAS2, TYMS, CCND2, SHISAL2A, HERC6, CXCR6, PACSIN1, CRYZ, OCIAD2, NKG7, CLDND2, CTLA4, CHI3L2, KIF4A, MCM10, ZFP82, SPOCK2, LDHB, CD8B

Column: 41598_2024_66946_MOESM1_ESM.pdf-63-PLCG1
Genes (48): LYAR, SIDT1, TECR, DYNC2I2, SIT1, CDCA3, TMEM204, SLC41A1, P2RY11, ADCY9, GMNN, RNASEH2B, RNFT2, SLAMF1, MSC, CYP2J2, ATXN7L1, AGMAT, MS4A1, B3GNT6, MXD4, S1PR1, CDCA5, KIFAP3, TTC38, TOGARAM2, CHAF1B, ESYT1, IKZF3, RFC4, CX3CR1, ZBTB46, CCNB2, STIL, ICOS, KLF12, FCMR, SCML4, TC2N, TRAM2, GZMA, POGLUT3, NMT2, MEX3C, IDH2, AURKA, FANCG, PPAN

Column: 41598_2024_66946_MOESM1_ESM.pdf-64-PFAS
Genes (50): KLRC1, TAF1B, URGCP, PHGDH, IFFO2, EPHA4, ITPR3, TUBB, ZFP42, MLLT11, ENPP5, MTFP1, NOC3L, CUTA, CENPA, CBX5, SLC27A2, LMNB2, NEK1, TDP1, PARP15, UAP1, DCLRE1A, GPR183, NTHL1, DNMT1, PARP1, ITM2C, MRPL38, PPP1R16B, FASTKD4, TNFRSF25, FYN, SLC25A23, GLOD4, CCNF, BUD23, RFTN1, GPR18, PMS1, RANBP1, PDXP, GPATCH4, SDF2L1, FBXO31, ARPC5L, MIF, ATP6V0E2, RPS28, SLC39A10

Column: 41598_2024_66946_MOESM1_ESM.pdf-65-CKAP2L
Genes (49): NCAPD2, GOLGA8A, GINS2, MMACHC, TMEM156, CCNA2, CENPP, SLAIN1, CLYBL, LEO1, ZNF256, GLB1L2, SNRPF, GEMIN4, MCM6, NDUFB9, PLEKHA1, CROT, NOP56, FABP5, SLC38A1, MAK16, YARS1, RRP7A, NOL9, RPUSD2, LPXN, BCAR3, MEI1, FAM162A, SLFN13, CD70, ALDH18A1, ABLIM1, ATIC, STAT4, SFMBT2, GINS4, CKAP5, PLAAT2, BIVM, SERPINA10, MNAT1, ABHD15, SUV39H1, CEP70, AARS1, GINS3, CD320

Column: 41598_2024_66946_MOESM1_ESM.pdf-66-BRIX1
Genes (48): RHBDD3, TRIM32, CARD11, NCAPG2, RBBP7, STMN3, LCK, TNIP3, KIF11, GGACT, TIMM8A, CTPS1, TSLIG3A, TXK, YES1, CDCA2, GADD45GIP1, NOP14, BTG3, TLE5, TIMM44, SLC25A4, CD81, SAE1, RAD51C, MPI, NOP58, MRPL9, NLRC3, AVEN, EZR, RRM1, GRWD1, SP4, TRAF2, HERC2, PTPN4, TBC1D31, SPRY2, MRPL48, PPRC1, HSPA8, PRMT7, GPR174, ALKBH8, PIK3IP1, LCE3B, PDCD2L

Column: 41598_2024_66946_MOESM1_ESM.pdf-67-SLC2A4RG
Genes (47): PIDD1, RPL10A, NAT10, FKBP11, ZNHIT2, NUSAP1, EXOSC10, POLRMT, MTHFD1L, RFC3, APBA2, IBTK, ZMYND19, IGFBP4, GPX7, XBP1, HSPH1, GRAMD2B, CHAC2, DDX54, FH, ECHDC2, LPIN1, UPF3A, DBP, DNAJC9, KIF22, TBC1D19, GIMAP1, XPO4, LRFN3, SLC25A42, ZNHIT6, SERPINF1, POLD1, TARBP1, AKR1B1, ABHD14A, MELK, METTL6, SMYD3, HNRNPH1, ELOVL6, NSUN6, ALG8, GJA9, SUMF2

Column: 41598_2024_66946_MOESM1_ESM.pdf-68-SF3A3
Genes (48): FASN, INTS2, EIF2AK3, STT3A, DNAAF10, MRPS9, CENPL, PAICS, RRS1, ARL1, HACD3, TOMM40, GAR1, PDIA4, PCID2, NAXE, CCDC28B, MDC1, NEK2, BOP1, AGK, SYTL2, PAK1IP1, POMZP3, MRM3, WDR62, NFATC3, POLE2, MANEA, INPP5E, UFSP2, PEBP1, PTPRM, LSM2, TSPOAP1, PRC1, RRP1B, NSMF, RAB30, HSPE1, IMP3, DNAJA3, NDC80, PCNT, DONSON, GIMAP5, NDUFV1, ACTR5

Column: 41598_2024_66946_MOESM1_ESM.pdf-69-CCL17
Genes (49): HIRIP3, ZCCHC3, SPTAN1, MRPS6, PIGU, GTPBP4, UHRF1, EBP, QDPR, MANF, RPL23A, TASP1, MCM3, NPM3, HAUS5, GPHRB, HARS1, THOC3, ICA1, ILF3, NHERF1, CARF, SRSF10, LARS2, NAE1, SUPT3H, THOC1, RAB40B, ELP4, GIMAP7, KLHDC4, SLC35F2, GK5, SYT11, KIF20A, PRKAR1B, CHEK1, MT1F, ZC2HC1A, TRMT112, EZR, MKI67, SARM1, METTL2A, THOC6, NUDCD2, TTC27, SUN2, PIMREG
